Paper: PMC11609193 (part 1 of 2)
Gene lists read by software from the paper's tables and supplementary files (Rummagene). Names were converted to human gene symbols, whatever the organism studied; row order is not kept.

Column: Table3.xlsx-Family_1_Homozygous-Gene
Genes (1622): ABCA12, ABCA13, ABCA2, ABCA3, ABCA4, ABCB5, ABCB6, ABCC1, ABCC11, ABCC2, ABCC9, ABHD17C, ABHD18, ABHD8, ABITRAM, ABRAXAS1, ABTB1, ACACA, ACACB, ACADSB, ACADVL, ACAP3, ACLY, ACOXL, ACP5, ACRBP, ACSF3, ACSL6, ACSM6, ACTN4, ACTR5, ACYP1, ADAMTS13, ADAMTS16, ADAMTS18, ADAMTS20, ADAMTS7, ADAMTSL4, ADCY10, ADCY7, ADCYAP1R1, ADGRA2, ADGRE3, ADGRF5, ADGRG2, AEBP1, AEBP2, AFAP1, AFAP1L2, AFF1, AGAP3, AGBL1, AGRN, AGRP, AGXT, AHDC1, AHNAK, AHNAK2, AKAP13, AKAP3, AKIRIN1, AKR7A2, AKT1, ALDH1B1, ALDH6A1, ALG13, ALG9, ALKAL2, ALKBH5, ALMS1, ALOX5, ALS2, AMBP, AMH, AMN, AMOTL1, AMPD2, AMPD3, ANK2, ANKAR, ANKFN1, ANKLE1, ANKLE2, ANKRD30BL, ANKRD36B, ANKRD36C, ANKS1A, ANPEP, ANXA3, AOAH, AOPEP, AP1S3, AP3M2, AP3S1, AP5Z1, APOLD1, APTX, AR, ARB2A, ARFGAP1, ARFGEF3, ARHGAP27, ARHGAP28, ARHGAP32, ARHGAP33, ARHGAP39, ARHGEF1, ARHGEF10, ARHGEF12, ARID1A, ARID1B, ARRB2, ASAP2, ASIC1, ASL, ASPN, ASTN2, ASXL1, ATAD3A, ATF7IP, ATG2A, ATG2B, ATIC, ATN1, ATOSA, ATP10B, ATP12A, ATP13A1, ATP13A2, ATP1A1, ATP2A3, ATP4A, ATP6AP1, ATPAF2, ATRN, ATXN1, ATXN2, ATXN3, ATXN7, AVP, AZIN1, B3GLCT, B4GALNT2, B4GALT2, B4GALT4, BAHCC1, BAIAP2L1, BCAR1, BDP1, BEND2, BIRC3, BLM, BMP3, BPTF, BRCA2, BRD1, BRD8, BRICD5, BTBD3, BTD, BTNL2, BUB1B, C10orf71, C13orf42, C14orf39, C19orf44, C19orf47, C19orf67, C1orf122, C1orf167, C21orf58, C2CD4A, C2orf68, C2orf76, C4orf54, C6orf136, C6orf58, C7, C8orf33, CACNA1D, CACNA1F, CACNA1H, CACNA1I, CAD, CADPS2, CAMTA1, CAPN1, CAPN12, CAPN6, CAPN9, CAPS, CARD11, CARD14, CARD19, CARD8, CARMIL2, CASP3, CASP5, CASQ2, CATIP, CATSPERT, CBR4, CC2D2B, CCDC102A, CCDC107, CCDC136, CCDC142, CCDC18, CCDC183, CCDC22, CCDC39, CCDC40, CCDC57, CCDC88B, CCHCR1, CCL22, CCNC, CCND1, CCND3, CCNJL, CCZ1B, CD248, CD36, CD38, CD47, CD99L2, CDH20, CDHR2, CDHR3, CDHR5, CDK19, CDK5RAP2, CELF4, CELSR2, CEMIP2, CEND1, CENPN, CEP152, CERKL, CERS4, CERT1, CFAP100, CFAP44, CFAP46, CFAP65, CFAP74, CFAP90, CFAP97, CFDP1, CHAT, CHD7, CHEK2, CHLSN, CHMP7, CHRD, CHRDL2, CHRNA2, CHRNA7, CHRNB4, CHST8, CHTF18, CHUK, CIMAP1D, CIMAP2, CIRBP, CKAP4, CLCN7, CLDN23, CLEC16A, CLEC4F, CLHC1, CLOCK, CLPTM1, CLSPN, CLTCL1, CMYA5, CNOT1, CNOT12, CNOT2, CNOT3, CNOT6L, CNTD1, CNTN3, CNTNAP1, COCH, COG2, COG4, COL11A1, COL18A1, COL20A1, COL21A1, COL26A1, COL3A1, COL4A1, COL4A2, COL4A4, COL5A1, COL6A5, COL8A1, COL9A1, COMMD5, COPB1, COQ5, CPA4, CPB1, CPEB1, CPLX4, CPNE7, CPT1A, CPVL, CRADD, CREB3L2, CRHR1, CROCC, CROCC2, CRTAC1, CRYBG2, CRYGB, CSF2RB, CSF3, CSF3R, CSGALNACT1, CSMD2, CSRNP2, CST11, CSTPP1, CTNNBL1, CTNND1, CTRB1, CTSO, CTTN, CUBN, CUL9, CUX1, CYFIP1, CYFIP2, CYLC2, CYP2C18, CYP2C8, CYP2W1, CYP3A43, CYP4F22, CYP4Z1, CYP7B1, DACT2, DAGLA, DCAF8L2, DCBLD2, DCLRE1A, DCTN1, DCTN5, DDA1, DDAH1, DDN, DDX10, DDX24, DEF6, DENND3, DENND4A, DENND4B, DENND5A, DEPDC5, DEUP1, DGKD, DHX37, DICER1, DIDO1, DIO2, DIS3, DIS3L2, DISC1, DISP1, DISP2, DISP3, DLG1, DLGAP4, DMD, DMXL2, DNAAF3, DNAH1, DNAH2, DNAH5, DNAH7, DNAI7, DNAJA2, DNAJB11, DNAJB13, DNAJB6, DNAJC1, DNAJC11, DNAJC16, DNHD1, DNMBP, DOCK5, DOCK6, DOT1L, DPEP1, DPF3, DPP10, DPP3, DRAM2, DRC10, DRC3, DRD5, DSC2, DSC3, DST, DUSP15, DYNC2H1, DYRK1B, DYRK3, DZIP3, E2F4, ECEL1, ECSIT, EDDM3B, EDN1, EFCAB5, EGFLAM, EHBP1L1, EHMT2, EIF2AK4, EIF4E, EIF4G1, EIPR1, ELAPOR1, ELK1, ELN, ELOF1, ELOVL1, ELP5, EMC1, ENPP1, EOMES, EP300, EPB41L2, EPB41L4A, EPHA8, EPOR, EPPK1, EPS8L2, EPS8L3, ERAP2, ERBB3, ERBIN, ERCC4, ERCC6, ERG, ERVH48-1, ESCO1, ESPL1, ESRP1, ESYT3, ETNPPL, ETV2, EVI5, EXD3, EXOC1, EXOSC10, F13B, F2RL3, F5, FAM110D, FAM131C, FAM135A, FAM135B, FAM153A, FAM161A, FAM162A, FAM170A, FAM186A, FAM187A, FAM187B, FAM217B, FAM47B, FAM90A26, FANCA, FANCB, FANK1, FAR2, FAT4, FAXC, FBF1, FBN1, FBN3, FBRSL1, FBXL6, FBXO11, FBXO31, FBXO34, FCN3, FERMT3, FGFR3, FGFR4, FH, FHL1, FIMP1, FKBP10, FKBP6, FLG, FLT4, FMN1, FMO2, FNBP1L, FNBP4, FNDC1, FOXI3, FOXO6, FRA10AC1, FRMPD2, FRY, FRYL, FSHB, FSIP2, FSTL3, FUT5, FYN, GALK1, GARNL3, GATB, GBF1, GBP3, GBP4, GCK, GCKR, GDF5, GDPD4, GFI1, GFM2, GGT7, GHR, GIGYF2, GIPC3, GJC2, GLCCI1, GLI4, GNA11, GNB2, GNB5, GNE, GNPTG, GOLGA3, GOLGA6L2, GOLGA6L22, GOLGA6L7, GOLIM4, GOLM1, GPATCH11, GPBP1, GPC5, GPR107, GPR135, GPR137B, GPR176, GPR179, GPR25, GPRC6A, GPRIN1, GPS2, GRAP2, GRB7, GRIN1, GRM1, GRM2, GRM6, GSC2, GSG1L2, GSR, GSS, GTF2A2, GTF2IRD1, GTF3C1, GUCY1B1, GVQW3, GZMK, H2BC3, H3C3, HABP4, HACL2, HADHA, HAGHL, HAPLN2, HAPLN4, HAS3, HAVCR1, HAVCR2, HDLBP, HECTD1, HECW2, HELB, HELZ2, HEMGN, HFM1, HGFAC, HHLA1, HIF3A, HKDC1, HLTF, HMCN1, HMCN2, HMGCS2, HMGN3, HNF1A, HNRNPA3, HNRNPM, HOMER2, HOXB6, HPDL, HR, HRCT1, HRNR, HS3ST3A1, HSD17B14, HSDL2, HSPBAP1, HSPH1, HTT, IFI16, IFIT1, IFIT3, IFNL3, IFT122, IFT140, IFT172, IFT25, IFT70A, IGDCC4, IGF1R, IGFALS, IL12RB1, IL17RC, IL17REL, IL19, IL1RAPL1, IL20RA, IL21R, IL22, IL36RN, IL6ST, ILK, INCENP, INPP4B, INPP5F, INSL5, INTS8, IP6K1, IP6K2, IPO11, IPO4, IRF2, IRF2BPL, IRF5, IRF7, IRF8, IRX3, ISG15, ISL1, ISM2, ITFG2, ITGA2, ITGA2B, ITGA9, ITGAX, ITGB8, ITIH1, ITIH6, ITPR1, ITPRID1, ITSN1, JAG1, JMJD1C, JPH3, JUP, KALRN, KANK1, KANSL1L, KANSL3, KAT14, KAT6A, KATNIP, KBTBD11, KCNA4, KCNA5, KCNA7, KCNH3, KCNIP1, KCNK2, KCNMA1, KCNMB4, KCNQ1, KCNS2, KCNV2, KCTD15, KDR, KHSRP, KIAA1549, KIAA1549L, KIAA1755, KIAA2012, KIF14, KIF18A, KIF1C, KIFC1, KLF13, KLF18, KLF5, KLHDC3, KLHDC7A, KLRC2, KMT2A, KMT2B, KMT2C, KMT2D, KMT5B, KNTC1, KRR1, KRT12, KRT27, KRT4, KRT7, KRT74, KRTAP4-1, KRTAP4-6, KRTAP4-8, KRTAP5-9, KSR2, KYAT1, LAMA1, LAMC2, LCA5, LCN15, LEMD3, LFNG, LGALS12, LGALS9C, LIN28B, LIPJ, LIX1L, LLGL2, LMF2, LMNTD2, LMTK3, LONP1, LPA, LPCAT2, LRCH1, LRFN2, LRGUK, LRMDA, LRP1B, LRP2, LRRC34, LRRC40, LRRC49, LRRC7, LRRC73, LRRFIP1, LRRK1, LRRK2, LRTM2, LSM11, LSM14A, LSS, LTA4H, LTBP2, LTBP4, LTK, LTN1, LVRN, LYPD5, MAB21L3, MACF1, MADCAM1, MAGEB6, MAGEC1, MAGEC3, MAGI3, MALRD1, MAMDC4, MAML2, MAML3, MAN2A2, MAP1A, MAP2K7, MAP3K10, MAP3K11, MAP4, MAPK12, MAX, MAZ, MBOAT7, MC5R, MCC, MCEE, MCM2, MCM4, MCTP2, MDK, MDN1, ME3, MED1, MED12L, MEFV, MEGF11, MEGF6, MEGF8, MELK, MELTF, METRN, METTL26, METTL2B, MFAP4, MFN1, MFSD6L, MGAT3, MICAL2, MIIP, MIS18A, MIX23, MKI67, MLH1, MLIP, MLLT6, MMP10, MMP17, MMP20, MMP8, MOCS1, MOV10, MPDZ, MPIG6B, MRGPRX2, MRI1, MROH5, MRPL13, MRPL27, MRPL46, MRPL9, MRRF, MS4A12, MSR1, MSRB1, MST1R, MTCL3, MTFR1, MTG2, MTHFR, MTMR12, MTSS2, MUC2, MUC20, MUC21, MUC3A, MUC4, MUC5AC, MUC5B, MUC6, MUL1, MVP, MYB, MYBBP1A, MYBPC3, MYEF2, MYH10, MYH11, MYH14, MYH6, MYH8, MYLIP, MYLK, MYMK, MYNN, MYO10, MYO15A, MYO15B, MYO3A, MYO3B, MYO5B, MYO7A, MYO7B, MYOC, MYOM1, MYRF, MYRFL, N4BP2, NACA, NACAD, NAGLU, NASP, NAV2, NAV3, NCAM2, NCLN, NCOA1, NDUFB3, NDUFS1, NEB, NEDD9, NEK10, NEK9, NETO1, NEUROD4, NFATC1, NFXL1, NHSL1, NIF3L1, NINL, NIPA2, NIPAL1, NLGN4Y, NLN, NLRP12, NLRP5, NLRX1, NOA1, NOL6, NOL8, NOMO1, NOMO3, NOTCH2NLC, NOTUM, NPAS3, NPEPL1, NPHP3, NPR3, NPTX2, NRCAM, NRG1, NRIP1, NRXN1, NRXN2, NSMCE1, NT5C1A, NUMB, NUP188, NUP205, NUP35, NUP54, NUP98, NUTM2B, NUTM2F, NWD2, OASL, OCA2, OLFML2A, OPHN1, OPLAH, OR10A4, OR10AC1, OR10S1, OR13C2, OR13G1, OR1E1, OR1I1, OR2A4, OR2A5, OR4D1, OR4K15, OR51F1, OR52E4, OR52N1, OR52R1, OR56A5, OR5T2, OR6K2, OR7C2, OR8A1, ORC5, OSBPL5, OSMR, OTOF, OTOG, P2RX4, P2RX7, P2RY12, PACRGL, PACS2, PAN3, PANK2, PAPLN, PAPSS2, PAQR4, PARP4, PARPBP, PATL1, PATZ1, PAX1, PAXBP1, PCDH10, PCDH11X, PCDH12, PCDH15, PCDH17, PCDH7, PCDHA12, PCDHA13, PCDHA5, PCDHB1, PCDHB15, PCDHB6, PCDHGA10, PCDHGB3, PCDHGC3, PCF11, PCIF1, PCK1, PCLO, PCNX4, PCSK4, PCSK5, PDE3A, PDE4DIP, PDE7B, PDHX, PDILT, PDZD4, PDZRN4, PELP1, PER2, PFDN5, PGAP2, PGGHG, PHC1, PHF21A, PHF21B, PHF3, PHLDB2, PHLDB3, PHLPP1, PICK1, PIEZO1, PIEZO2, PIK3C2A, PIK3C2B, PIPOX, PITPNM2, PITRM1, PKD1, PKD1L2, PKHD1L1, PKP1, PKP4, PLA2G3, PLCB2, PLCB3, PLCE1, PLD2, PLEC, PLEKHA5, PLEKHH2, PLEKHM2, PLET1, PLIN4, PLK4, PLK5, PLPPR2, PLPPR3, PLXNA1, PLXNA2, PLXNA3, PLXNA4, PLXNB2, PLXNB3, PLXND1, PNP, PODN, PODNL1, PODXL, POLG, POLR2J, POM121, POMP, POP1, POSTN, POTED, POTEI, PPCDC, PPFIA4, PPIP5K1, PPP1R12A, PPP1R12C, PPP1R21, PPP1R26, PPP1R3A, PPP2R2B, PRAC2, PRAM1, PRAMEF2, PRB3, PRDM14, PRDM9, PRKCD, PRKCE, PRKDC, PROB1, PROCR, PROKR2, PRPF8, PRR23E, PRR3, PRRG4, PRRT4, PRSS21, PRSS36, PRSS53, PSAPL1, PSD2, PSD4, PSG1, PSG11, PSG9, PSMB7, PSMD3, PSMG3, PTCD2, PTEN, PTGR1, PTGR2, PTK6, PTMA, PTOV1, PTPN22, PTPRD, PTPRE, PTPRH, PTPRQ, PTPRR, PTPRZ1, PUM3, PWWP3A, PXDNL, PYGL, QARS1, QRSL1, R3HDML, RAB11FIP4, RAB3B, RAB3GAP2, RABEP1, RABIF, RAD21, RAD50, RAD54L2, RAD9A, RAI1, RALGAPB, RANBP9, RAPGEF2, RAPSN, RARS1, RARS2, RASAL2, RAVER1, RBL1, RBM12B, RBM19, RBM20, RBM34, RBM6, RBMS1, RCAN1, RCCD1, RCSD1, RECQL4, REDIC1, RELN, RELT, RET, RETREG2, RFPL3, RFT1, RFX1, RHOBTB3, RHOF, RIC1, RIMS1, RIN3, RIPK2, RIPK4, RMC1, RNF121, RNF17, RNF20, RNF39, ROM1, RP1L1, RPAP2, RPAP3, RPE65, RPGRIP1L, RPL14, RPL23A, RPS20, RPS3A, RPS6KA2, RRAS, RSPH6A, RTEL1, RTKN2, RTN1, RTN4IP1, RUBCNL, RUFY1, RUFY3, RUNX1, RXRG, RYK, RYR3, S100A8, S1PR2, SACK1A, SACK1G, SAMD7, SARNP, SARS2, SASH1, SATL1, SBF1, SBNO2, SBSN, SCAPER, SCEL, SCN2B, SCN4A, SCN5A, SCNN1D, SCP2, SCRN1, SDAD1, SDK1, SEC16A, SEC63, SELENOW, SELPLG, SEMA3G, SEMA4B, SEMA4F, SEMA5A, SERGEF, SERHL2, SERINC2, SERPINE1, SERPINI1, SESN3, SETD1B, SETD2, SEZ6L, SFXN2, SGK1, SGK2, SH2B2, SH3BGRL3, SHANK3, SHOX2, SHROOM3, SIGLEC11, SIK3, SIM2, SINHCAF, SIPA1, SKIC2, SLC12A9, SLC15A3, SLC1A5, SLC22A12, SLC22A7, SLC25A2, SLC25A29, SLC25A30, SLC25A39, SLC25A47, SLC35B1, SLC38A9, SLC3A2, SLC40A1, SLC43A2, SLC4A5, SLC4A8, SLC5A5, SLC9A5, SLC9A7, SLFNL1, SLITRK1, SLU7, SMAD1, SMARCA2, SMG1, SMG5, SMPD2, SMR3A, SNAPC4, SND1, SNTB2, SNX19, SOCS7, SORBS3, SORCS1, SORCS2, SOX21, SP8, SPAG17, SPATA17, SPATA9, SPATC1, SPEN, SPG7, SPI1, SPINK5, SPINK7, SPMIP2, SPON1, SPRY2, SPSB1, SPTB, SPTBN5, SPTLC2, SPTY2D1, SRCIN1, SREBF2, SREK1, SRFBP1, SRL, SRMS, SRPRB, SRRM1, SRRM3, SRRM5, SRSF11, SSH1, ST6GALNAC2, STAB1, STAB2, STAG3, STK10, STOX1, STRAP, STRIP1, STRN, STRN4, STS, STX1A, STXBP3, STYX, SUCLG1, SUN2, SUPT6H, SVEP1, SYN2, SYNE1, SYNE2, SYNRG, SYT1, SYT5, SYT8, SZT2, TACC1, TAF2, TAF3, TAF4B, TAPT1, TARS3, TAS2R3, TBC1D20, TBCC, TBCE, TBL3, TCF20, TCF7L1, TCF7L2, TCHH, TCTN3, TDG, TDRD15, TDRD6, TDRD9, TDRP, TEAD2, TEAD4, TEFM, TENM3, TENM4, TENT5A, TESMIN, TET3, TEX13C, TFRC, TG, TGFB2, TGFBI, TGM2, TGM6, TH, THAP11, THEMIS, THEMIS2, THUMPD2, THYN1, TICAM1, TICRR, TIMM44, TINAGL1, TJAP1, TLE3, TLE5, TLR1, TM2D1, TMC5, TMEM117, TMEM123, TMEM129, TMEM161B, TMEM171, TMEM214, TMEM232, TMEM237, TMEM239, TMEM259, TMEM266, TMEM278, TMEM43, TMIGD3, TMPRSS5, TMPRSS6, TMPRSS9, TMTC1, TMUB2, TNFRSF13C, TNFSF14, TNIK, TNK2, TNNT3, TNR, TNRC18, TNS1, TNXB, TOMM40, TOMM70, TOP6BL, TOX, TP53I13, TPH1, TPR, TPRG1L, TRABD2A, TRIB3, TRIL, TRIM28, TRIM42, TRIM43, TRIM49, TRIM6, TRIM64B, TRIM66, TRIM67, TRIM8, TRIO, TRIOBP, TRMT61B, TROAP, TRPM3, TRPM7, TRPT1, TSC2, TSC22D1, TSHZ1, TSLP, TSNARE1, TSPAN4, TTC14, TTC23L, TTC24, TTC3, TTC31, TTC39A, TTC7A, TTF2, TTK, TTLL6, TTN, TUBA1B, TUBAL3, TXNDC11, TXNDC17, TYRO3, TYRP1, TYSND1, TYW1, TYW1B, U2AF2, UBE2I, UBE3B, UBE4A, UBQLNL, UBR1, UBR2, UBR4, UBXN11, UCP2, UGT3A2, ULBP3, UMAD1, UNC13B, UNC13D, UNC79, UNK, UPP2, UQCC4, URB1, UROC1, USF3, USH2A, USP31, USP33, USP34, USP38, USP6, USP7, USP9Y, VASP, VCAN, VCPIP1, VCX3A, VGLL4, VIPR2, VPS13A, VPS13C, VPS13D, VPS26C, VPS35L, VPS36, VRK3, VWC2L, WASF3, WASHC2A, WBP2, WDHD1, WDR27, WDR33, WDR35, WDR4, WDR59, WDR62, WDR72, WDR73, WDR77, WFIKKN2, WNK1, WNK4, WNT10B, WWC3, XDH, XKR5, XKR7, XRCC6, YBEY, ZAN, ZBED1, ZBED4, ZBED8, ZBTB34, ZBTB46, ZC3H12D, ZC3H13, ZC3H4, ZCCHC14, ZDHHC17, ZEB1, ZFAND4, ZFHX3, ZFP69B, ZFPL1, ZFYVE9, ZIM3, ZKSCAN7, ZMYM3, ZNF17, ZNF174, ZNF177, ZNF181, ZNF222, ZNF223, ZNF264, ZNF274, ZNF28, ZNF280A, ZNF284, ZNF317, ZNF324, ZNF324B, ZNF366, ZNF384, ZNF396, ZNF407, ZNF423, ZNF45, ZNF462, ZNF468, ZNF469, ZNF527, ZNF592, ZNF597, ZNF610, ZNF628, ZNF646, ZNF658, ZNF681, ZNF695, ZNF703, ZNF786, ZNF83, ZNF880, ZNRD2, ZNRF3, ZP1, ZP2, ZSCAN1, ZSCAN10, ZSCAN20, ZSWIM2, ZSWIM8, ZSWIM9, ZZEF1

Column: Table3.xlsx-Family_2__Homozygous-Gene
Genes (1580): A2M, A2ML1, A4GNT, AARS2, AASDHPPT, AATF, ABCA1, ABCA13, ABCA9, ABCB6, ABCC10, ABCC8, ABCG5, ABCG8, ABHD12B, ABHD17B, ABI2, ABI3BP, ABR, ABRAXAS2, ACACB, ACADSB, ACO2, ADAM17, ADAM7, ADAM8, ADAMTS16, ADAMTS17, ADAMTS2, ADAMTS4, ADCK1, ADCY2, ADCY5, ADD3, ADGRE2, ADGRG3, ADGRL3, ADRA1B, ADRA1D, AEBP1, AFF1, AFF3, AGAP1, AGBL4, AGFG2, AHNAK2, AIFM2, AKAP3, AKAP9, AKNA, ALDH16A1, ALDH1A3, ALDH2, ALMS1, AMBN, AMBP, AMHR2, AMZ1, ANGPTL3, ANHX, ANKAR, ANKLE1, ANKRD17, ANKRD36, ANKRD44, ANKRD50, ANKRD55, ANKRD65, ANKZF1, ANO3, ANO8, ANTXR2, ANXA10, ANXA11, AOAH, AP2A2, AP4B1, AP4M1, APBA3, APC, APOA4, APOBR, APOL4, APPL1, APTX, AQP1, AR, ARAP1, ARFGEF1, ARHGAP12, ARHGAP27, ARHGEF17, ARHGEF4, ARHGEF7, ARID2, ARID5B, ARPC1B, ARPC2, ARPC3, ASB16, ASB18, ASCL4, ASPRV1, ASPSCR1, ASRGL1, ASTE1, ATAD3B, ATAT1, ATG2A, ATG9B, ATN1, ATP11A, ATP13A3, ATP2B3, ATP5F1C, ATP8B3, ATP9B, ATRIP, ATXN1, ATXN3, AXDND1, B3GALT5, B3GNT3, B3GNT4, BAG6, BANK1, BANP, BBS4, BCAS1, BCL2L14, BCL6, BCL9L, BICD1, BICRA, BMP10, BMPR1A, BNIP5, BPIFB1, BPTF, BRD4, BRD8, BRINP2, BRSK1, BZW1, BZW2, C14orf39, C16orf82, C1QL4, C1orf87, C2CD4A, C3orf49, C9orf72, CAAP1, CAB39, CABP2, CACNA1D, CACNA1S, CACNB3, CACUL1, CADPS, CALCA, CALCOCO1, CAMKK2, CAMKMT, CAMKV, CAPN11, CAPN12, CARM1, CARS1, CARS2, CASKIN1, CASP12, CASP8AP2, CASQ2, CASZ1, CATSPER2, CATSPERT, CBARP, CBFA2T3, CBR4, CBY2, CCDC38, CCDC39, CCDC40, CCDC82, CCDC88B, CCHCR1, CCKAR, CCNL2, CCNT1, CD19, CD276, CD2AP, CD320, CD44, CD58, CD93, CDH10, CDH23, CDH24, CDH26, CDH4, CDH5, CDK5RAP2, CDKL1, CEACAM4, CELA2B, CELA3B, CELSR2, CENPE, CEP164, CEP170B, CEP290, CEP70, CEP72, CEP85, CFAP46, CFAP70, CFHR4, CGB1, CGN, CHAMP1, CHD6, CHI3L2, CHIA, CHRNA3, CHRND, CHST4, CHST5, CHTF18, CILP2, CIMIP2A, CIRBP, CKB, CLASP1, CLASRP, CLEC7A, CLHC1, CLPP, CLRN2, CLRN3, CMIP, CNBD2, CNGB1, CNKSR1, CNNM1, CNOT1, CNRIP1, CNTNAP2, CNTNAP3, CNTNAP5, COASY, COG3, COG8, COL13A1, COL17A1, COL18A1, COL1A1, COL22A1, COL28A1, COL4A2, COL4A6, COL5A3, COL6A1, COLEC12, COLGALT1, COMMD1, COMMD2, COPG1, COPZ1, COQ7, CPT1B, CPTP, CPXM1, CRACD, CRACR2B, CRAMP1, CROCC, CROCC2, CRTC2, CRYBG2, CRYGA, CSF1R, CSMD1, CSMD2, CSTF2T, CTH, CTRC, CWF19L1, CYP1A1, CYP21A2, CYP39A1, CYP4F12, CYP4F2, CYTH1, DAB2, DALRD3, DCAF17, DCAF4L2, DCAF8L2, DCD, DCHS1, DCHS2, DCPS, DDX21, DDX27, DDX3X, DDX60, DEF8, DEK, DENND5A, DEPTOR, DERL1, DEUP1, DGKB, DGKQ, DGLUCY, DHX34, DICER1, DIO1, DIPK1C, DIS3, DLGAP2, DLGAP4, DLX1, DLX5, DMAC1, DMBT1, DMRT1, DMRTA1, DMXL1, DMXL2, DNAAF2, DNAAF8, DNAH1, DNAH11, DNAH14, DNAH17, DNAH5, DNAH6, DNAH8, DNAH9, DNAI7, DNAJA2, DNAJA3, DNAJC16, DNAJC24, DNAJC5B, DNAJC6, DNER, DNHD1, DOCK10, DOCK5, DOP1B, DPEP1, DPP4, DPYSL2, DRC10, DRC3, DSC1, DSCAM, DSCAML1, DSP, DSPP, DUOX2, DVL1, DXO, DYSF, E2F4, E2F7, ECI2, ECT2, EDN1, EEF1D, EFCAB11, EFCAB8, EFHB, EGF, EHBP1L1, EIF2AK3, EIF3F, EIF3H, EIF3K, EIF4G1, ELAPOR2, ELL2, ELMOD1, ELN, ELOA2, EMB, EML3, EML6, ENPP1, ENTREP3, EOMES, EP400, EPAS1, EPHA1, EPHA10, EPHA3, EPHA8, EPS8L1, ERICH1, ERO1A, ESPL1, ESR1, ESRP1, ESYT2, ETAA1, ETS2, EVC, EVL, EWSR1, EXOC3, EXOC4, F8, FADS1, FADS3, FADS6, FAM110C, FAM120A, FAM120B, FAM131C, FAM149B1, FAM171B, FAM216B, FAM220A, FAM227A, FAM47C, FAM81B, FAM86B2, FAM90A26, FANCA, FANCD2, FANCM, FARP2, FASN, FASTKD3, FASTKD5, FAT1, FAT3, FAT4, FAXDC2, FBF1, FBLN1, FBN1, FBN2, FBXL12, FBXL17, FBXL18, FBXL3, FBXO31, FBXW2, FCGR2C, FCSK, FDXACB1, FER, FEZ2, FGA, FGD6, FGF11, FGF12, FHOD1, FILIP1, FIP1L1, FKBP9, FKRP, FLG, FLYWCH1, FMN1, FN3K, FNDC7, FOCAD, FOXI2, FOXO6, FREM2, FRMD5, FRMD8, FRMPD2, FRRS1, FRRS1L, FRY, FRYL, FSBP, FSD2, FSIP1, FSIP2, FTH1, FYB1, G2E3, G3BP1, G6PC3, GAA, GABBR1, GAK, GAL3ST1, GALC, GALNT7, GARRE1, GBA2, GCFC2, GCNA, GDF7, GFI1, GFPT2, GIGYF1, GIGYF2, GK5, GLB1, GLB1L3, GLI2, GLP2R, GLS2, GLYCTK, GMPR, GNA12, GNAL, GNPTAB, GOLGA6L2, GOLGB1, GP1BA, GPALPP1, GPAT4, GPC2, GPR108, GPR137C, GPR179, GPR33, GPRIN1, GRHL1, GRIN2A, GRK4, GRM2, GRM3, GRM6, GRM7, GRN, GSR, GSTO1, GSTT4, GTF2E1, GTF2F1, GTF3C2, GTPBP4, HABP4, HAS1, HAUS3, HCAR2, HDAC7, HEATR1, HEATR5A, HECW1, HELZ2, HEPH, HFE, HGFAC, HGSNAT, HHIP, HK2, HLA-B, HLA-C, HLA-DQA1, HLA-DRB1, HLA-DRB5, HMCN2, HMGXB3, HMX1, HNF4A, HNRNPD, HPDL, HPS5, HRC, HRCT1, HSD17B10, HSD17B13, HSD17B2, HSPA14, HSPBAP1, HSPH1, HTR1B, HTR1E, HTT, HYCC2, IARS1, IBTK, ICMT, ID1, IDI1, IFFO2, IFNL4, IFT140, IFT38, IFT43, IFT70A, IGFN1, IGSF3, IGSF9, IL16, IL18RAP, IL1RAP, IL2RB, IL4I1, IL6ST, ILDR1, IMMT, INPP4B, INPPL1, INSC, INSR, INSRR, INSYN1, INTS1, INTS11, INTS4, IPO5, IQGAP3, IQSEC2, IRF2, IRF2BP1, IRF9, IRX4, ITFG2, ITGAL, ITGB7, ITIH6, ITM2A, ITPA, ITPR1, IZUMO4, JAG2, JAKMIP1, JAKMIP3, JPH3, JRKL, KALRN, KANK4, KANSL1, KANSL3, KAT6A, KAT8, KCNC2, KCNH1, KCNH7, KCNJ4, KCNK1, KCNU1, KCNV2, KCP, KCTD14, KCTD16, KDELR1, KIAA1549L, KIAA1671, KIAA1958, KIF19, KIF26A, KIF3C, KIF7, KIFC2, KLB, KLF18, KLHL12, KLHL17, KLHL3, KLK11, KLK2, KLK3, KMT2B, KMT2C, KMT5B, KNL1, KPNA5, KPRP, KREMEN2, KRT1, KRT3, KRT4, KRT7, KRT71, KRT72, KRT79, KRTAP5-1, KRTAP5-5, KRTAP5-8, KRTAP5-9, KSR1, KSR2, KTN1, KY, LAIR1, LAMA3, LAMB3, LARP4B, LATS2, LCE2D, LCN1, LCT, LDLR, LETM2, LFNG, LGALS12, LGR5, LILRB4, LINGO3, LIPC, LIPE, LKAAEAR1, LMAN2, LMF1, LMOD3, LNP1, LOXHD1, LPO, LRG1, LRP2, LRRC15, LRRC24, LRRC32, LRRFIP1, LRRK1, LRTM3, LSM11, LXN, LY86, LZTS1, LZTS2, MAB21L3, MACF1, MAD1L1, MAGEC1, MAGI2, MAGI3, MALRD1, MAMDC2, MAMDC4, MAMSTR, MAN1A1, MAP2K2, MAP3K10, MAP3K15, MAP7D1, MAP9, MAPK13, MAPK4, MAPK8IP1, MAPK9, MAPKAPK2, MARCHF6, MARCHF8, MAST4, MBD3, MC2R, MC5R, MCAM, MCM3, MDH1B, MDK, MED1, MEGF6, MESP2, METTL22, METTL23, METTL25, METTL27, METTL9, MEX3B, MEX3C, MFSD11, MGA, MGAM, MGMT, MIA2, MIA3, MIB2, MICAL2, MICALL2, MICB, MIDN, MINDY1, MINK1, MIOX, MKRN2OS, MLLT3, MLLT6, MLNR, MMP16, MMP8, MMP9, MMRN2, MOBP, MPDZ, MRC1, MRE11, MROH2A, MROH9, MRPL16, MRPL20, MRPL46, MRPL58, MRPL9, MRPS2, MRRF, MS4A14, MS4A18, MSH2, MSH3, MSLN, MSR1, MSRA, MST1R, MTFR1, MTMR8, MTR, MTSS1, MUC1, MUC12, MUC16, MUC17, MUC19, MUC2, MUC22, MUC5AC, MX1, MX2, MYBL1, MYCBP2, MYH3, MYH7, MYH8, MYLIP, MYO15A, MYO18A, MYO18B, MYO1C, MYO1D, MYO1F, MYO7A, MYOF, MYRF, MZT2A, NAAA, NAALADL2, NABP2, NACAD, NACC2, NADK, NALF1, NAMPT, NANOS1, NAT9, NBN, NBPF10, NCAM2, NCAN, NCKAP5L, NCLN, NCOR2, NDOR1, NDRG4, NDUFAB1, NDUFAF7, NDUFS1, NECAP2, NECTIN1, NEDD1, NEO1, NEURL1, NF1, NFAT5, NFATC1, NFKBID, NFYA, NGEF, NHSL2, NIBAN3, NIPSNAP3A, NKX3-2, NLGN3, NMNAT3, NMRAL1, NOD2, NOP14, NOSIP, NOTCH2NLC, NOTCH4, NPAS1, NPBWR1, NPHP4, NPHS1, NPR3, NPSR1, NRBF2, NRIP2, NRP2, NRXN1, NSD2, NSD3, NSMAF, NTF4, NTN1, NUP210, NUTM1, NWD1, NXPE1, OBSCN, OCA2, ODAM, OGA, OGDH, OIP5, OLAH, OLFML1, ONECUT3, OPLAH, OPN1SW, OPN4, OPRD1, OR10A3, OR10D3, OR10H3, OR11H4, OR11H6, OR11H7, OR13C2, OR1B1, OR1L4, OR2A5, OR2B11, OR2M7, OR51B5, OR52N1, OR5AU1, OR6C3, OR7E24, OR8B12, OSBP2, OSBPL10, OSBPL9, OTOGL, P2RX4, PADI3, PADI4, PALMD, PAN3, PANK2, PAPPA2, PAPSS2, PAQR9, PARP15, PARVB, PC, PCBP3, PCCA, PCCB, PCDH15, PCDH8, PCDHA9, PCDHB15, PCDHB16, PCDHB7, PCDHGB2, PCDHGB3, PCDHGB4, PCGF2, PCIF1, PCM1, PCMT1, PCNX2, PCSK5, PCYOX1, PDCD1LG2, PDE1C, PDE4DIP, PDE6C, PDE9A, PDIA2, PDZD2, PECR, PELP1, PER2, PFKP, PGGT1B, PHC1, PHF2, PHF3, PHGDH, PIGB, PIGQ, PIGX, PIK3C2B, PIK3R6, PIM2, PIP4K2A, PITHD1, PITPNM2, PJA2, PKD1, PKD1L2, PKP3, PLA2G15, PLA2G2C, PLA2G4E, PLCB2, PLCD1, PLCH2, PLD2, PLEC, PLEKHA6, PLEKHG3, PLEKHG4B, PLEKHG6, PLEKHH2, PLEKHM1, PLEKHN1, PLIN4, PLIN5, PLXNB1, PML, PNKD, PNKP, PNPLA7, POGZ, POLD2, POLG, POLR1E, POLR2A, POLR2C, POLR3A, POLRMT, POM121L12, POMK, POT1, POTEE, POTEF, POTEI, POU3F2, PPIA, PPID, PPIF, PPL, PPM1F, PPP1R12C, PPP1R21, PRAC2, PRB3, PRDM10, PRDM16, PREX2, PRF1, PRICKLE1, PRICKLE2, PRKAB2, PRKACA, PRKCA, PRKCE, PRKD3, PRKDC, PRKG2, PRKRA, PRMT2IP, PRMT5, PROCA1, PRR12, PRR13, PRRC2B, PRRC2C, PRRX2, PRSS27, PRTFDC1, PRUNE2, PSD2, PSEN1, PSG3, PSG5, PSMD13, PSMD6, PSORS1C1, PSPH, PTBP2, PTCD3, PTCHD3, PTGR1, PTK2, PTPN1, PTPN13, PTPN14, PTPN20, PTPN21, PTPRH, PTPRR, PTPRS, PTPRZ1, PVRIG, PXDN, PXDNL, PXYLP1, QDPR, QPCT, RAB3GAP1, RAB5A, RAB6A, RABGAP1, RAD54B, RALGAPA2, RAPGEF2, RAPGEF4, RARS1, RASEF, RASGRF2, RBBP8NL, RBM14, RBM6, RBMS1, RBP3, RC3H1, RCC1, RCHY1, RECQL4, REG3A, RELN, REPS2, RETSAT, REXO1, RILPL1, RIMBP2, RIN3, RING1, RIPK2, RNF139, RNF141, RNF145, RNF169, RNF186, RNF207, RNF216, ROPN1B, ROR1, RP1L1, RPA3, RPL11, RPL14, RPL37, RRAD, RRBP1, RRP8, RSPH6A, RSU1, RTF1, RTN1, RUNX1, RUNX2, RXRG, SACK1B, SALL3, SAMD14, SASH1, SAXO6, SAYSD1, SBF1, SBF2, SBK2, SCAI, SCAPER, SCN2A, SCRN1, SCRN2, SCYL1, SDHAF2, SDK1, SEC24A, SEC63, SELENOK, SEMA3A, SEMA4B, SEMA4F, SENP5, SENP7, SEPTIN12, SEPTIN8, SERPINA9, SERPINE1, SERPINH1, SETD1A, SETD1B, SEZ6L2, SF1, SFR1, SFSWAP, SFTPA1, SFXN5, SGCG, SGK1, SGK2, SH2B2, SH3BP4, SH3GLB2, SH3PXD2A, SH3RF3, SH3TC1, SHANK1, SHC4, SHKBP1, SHOC1, SHROOM2, SI, SIAE, SIGLEC10, SIPA1L3, SIRT3, SIRT4, SKIC2, SKIDA1, SLAIN2, SLBP, SLC12A3, SLC17A5, SLC18A2, SLC22A23, SLC22A31, SLC25A2, SLC25A25, SLC25A3, SLC25A37, SLC25A46, SLC27A2, SLC2A3, SLC2A7, SLC34A1, SLC34A2, SLC35B1, SLC35E2B, SLC36A2, SLC37A4, SLC44A2, SLC46A2, SLC5A5, SLC5A9, SLC6A17, SLC6A19, SLC6A3, SLC6A5, SLC7A5, SLC7A8, SLC9A2, SLC9D1, SLCO4C1, SLFN11, SLIT2, SLITRK4, SLU7, SMAD4, SMAD9, SMARCC2, SMG1, SND1, SNRNP70, SNX19, SNX21, SNX30, SOHLH1, SORBS2, SORCS3, SOX1, SOX18, SOX8, SP1, SP5, SPACA6, SPAG1, SPAG11B, SPATA13, SPATA2L, SPATA31C2, SPATA31D1, SPATA31G1, SPATS2, SPC24, SPEN, SPINK4, SPINK5, SPIRE2, SPN, SPOCD1, SPRR2F, SPTB, SPTBN5, SRCAP, SRCIN1, SREK1, SRRD, SRRM1, SRRM2, SRRM3, SRSF2, SSH1, SSH3, SSTR4, SSX1, ST6GALNAC1, ST6GALNAC3, STAG1, STAG2, STARD9, STK3, STRAP, STRBP, STX3, STYXL2, SUCLG1, SUFU, SUGP1, SULF2, SULT4A1, SUMF2, SUMO3, SUPT20HL1, SUSD4, SVEP1, SYK, SYN2, SYNJ1, SYNJ2, SYT8, SZRD1, SZT2, TAAR9, TAF2, TAF3, TAMALIN, TANC1, TAP1, TAPBP, TBC1D1, TBC1D2, TBC1D32, TBC1D5, TBL1X, TBL1XR1, TBL3, TBP, TBX19, TBX20, TC2N, TCHH, TECPR2, TEK, TEKT5, TELO2, TENM4, TENT4B, TERT, TESPA1, TET3, TEX15, TEX26, TEX9, TFE3, TFR2, TGFA, TGM3, THEMIS2, THOC1, THOC6, THOP1, THSD7A, TKFC, TLE2, TLL1, TLN2, TMC1, TMC6, TMED3, TMEM126B, TMEM129, TMEM131, TMEM132E, TMEM143, TMEM165, TMEM171, TMEM174, TMEM175, TMEM200B, TMEM200C, TMEM207, TMEM214, TMEM240, TMEM255B, TMEM52B, TMEM63A, TMEM95, TMIGD2, TMPRSS11A, TMPRSS6, TMUB2, TMX4, TNC, TNFAIP3, TNFRSF21, TNIK, TNKS2, TNPO1, TNS1, TNS2, TNS4, TNXB, TOM1, TOM1L2, TONSL, TOP3B, TOPORS, TOR1AIP1, TOR1AIP2, TOR1B, TPCN2, TPGS1, TPP1, TPPP2, TRAPPC8, TRIM15, TRIM28, TRIM29, TRIM58, TRIP10, TRO, TROAP, TRPM3, TRPV1, TSC2, TSC22D1, TSHZ1, TSPAN10, TSPAN4, TTBK2, TTC16, TTC23, TTC27, TTC38, TTC39B, TTI1, TTK, TTLL2, TTN, TUB, TUBGCP4, TUT4, TUT7, TXNIP, TYRO3, TYW1B, UBE3B, UBE4A, UBQLNL, UBR4, UBXN11, UBXN6, UCKL1, UHRF1, ULBP2, ULK2, ULK4, UMODL1, UNC79, USF3, USH2A, USHBP1, USP29, USP30, USP36, USP42, USP6NL, USP7, UTP14C, UTS2, VAC14, VAPA, VASN, VCL, VCPIP1, VILL, VIM, VIPR2, VIRMA, VN1R4, VPS13C, VPS13D, VPS25, VPS54, VRK1, VRK2, VWA1, VWA3B, VWA7, WASHC2C, WDCP, WDFY3, WDR7, WDR77, WDR81, WDR87, WDR97, WDTC1, WFIKKN1, WFS1, WIPF2, WIPI1, WNK4, WNT10B, XAB2, XAGE3, XKR5, XPO1, XPO4, XPO6, XRCC1, XRCC5, XYLT2, YARS2, YBX3, YES1, YLPM1, YWHAH, ZBBX, ZBTB10, ZBTB17, ZBTB38, ZC3H11D, ZC3H12A, ZCCHC7, ZDHHC14, ZFAND4, ZFHX4, ZFX, ZFYVE16, ZFYVE26, ZFYVE28, ZFYVE9, ZIM3, ZKSCAN7, ZMIZ2, ZMYND12, ZNF132, ZNF133, ZNF181, ZNF19, ZNF202, ZNF205, ZNF232, ZNF25, ZNF264, ZNF266, ZNF3, ZNF316, ZNF324, ZNF331, ZNF343, ZNF384, ZNF418, ZNF419, ZNF470, ZNF474, ZNF514, ZNF518B, ZNF526, ZNF540, ZNF543, ZNF544, ZNF561, ZNF571, ZNF618, ZNF695, ZNF723, ZNF730, ZNF839, ZNF845, ZNF90, ZRANB1, ZSCAN1, ZSCAN5B, ZSWIM2, ZSWIM7
